Source: Rummagene, which extracts columns of genes from supplementary tables. Genes are given as human symbols even where the study used another organism, and not in the table's order.

Genes (7): PSMD1, RPS15, RPS16, RPS18, RPS19, RPS20, RPS21
Column: v1.xml-Table_1-Formulation

Paper: PMC3864970
